Paper: PMC4028079 (part 2 of 4)
Source: Rummagene, which extracts columns of genes from supplementary tables. Genes are given as human symbols even where the study used another organism, and not in the table's order.

Column: 12864_2013_7037_MOESM2_ESM.xlsx-GWAS-GWE-GWL_analysis-GWAS-GWL
Genes (230): AADAC, ABCA1, ABCA7, ACP6, ACTB, ADAM28, ADAMTS14, ADGRB3, ADGRE2, ADGRF4, ADK, ADRA1A, AHR, ALCAM, AMPH, ANK3, AP5Z1, APOBEC2, APOE, ARL4A, ARMC3, ARMC7, ATP5PD, ATP8B3, AUH, AUTS2, AVL9, BAMBI, BBS9, BBX, BHLHE40, BICC1, BMP5, BMS1, BSPRY, CBX3, CCDC6, CCL25, CCN1, CCNY, CD200R1, CD2AP, CD33, CDK1, CELF2, CHRNA2, CHST2, CISD1, CLU, CNN2, CREB5, CRX, CSGALNACT1, CYTH3, DAPK1, DDAH1, DDR2, DHDH, DLC1, DLL3, DNAH11, DNAH17, DNTT, ECH1, ECHDC3, EGFR, ELAVL1, ELL, ELMO1, ELOVL4, ENGASE, ENPP7, EPHX2, ESCO2, ETFB, FAM20C, FERD3L, FKBP8, FKBP9, FMO1, FPR1, FSCN1, GADD45G, GALNT17, GBP3, GBP5, GJA5, GLI3, GPR141, GPR87, GRK7, GRM3, GUCA1B, HDAC9, HGF, HID1, HIP1, HMGN3, HNRNPA2B1, HTR1B, ICA1, IGSF11, INTS10, IPMK, IRAK1BP1, ISYNA1, KBTBD2, KIAA1217, KLK12, LIPM, LMO4, LMX1A, LPAR1, LRRC25, LRRC8D, LSM5, MAFK, MAGI2, MARCHF2, MAT1A, MBNL1, MME, MRPL58, MRPL9, NEGR1, NFE2L3, NFYA, NME8, NODAL, NPSR1, NPVF, NRP1, NUDT1, NUF2, OPN5, OTUD7B, P2RY1, P2RY12, P2RY14, PAK4, PALM2AKAP2, PBK, PCDH15, PDE1C, PHF2, PHIP, PIP4K2A, PIP5K1C, PKN2, PLA2G4A, POLR1F, POLR2E, PRIM2, PRKD2, PTCH1, PTEN, PTK2B, PTPN12, PTPRS, RAB7A, RAC1, RADIL, RAPGEF5, RASEF, RAVER1, REEP6, RET, RGS16, RGS4, RGS5, RIMS1, RNASEL, RNF216, RPN1, RXRG, RYR1, SCARA3, SDK1, SDK2, SEC16B, SEMA4D, SFMBT2, SFTPD, SGCZ, SH3BGRL2, SLC16A5, SLC31A1, SLC31A2, SLC7A10, SLC9A9, SNX13, SNX7, SNX8, SPAG6, SPRR2F, SSBP4, ST6GALNAC3, STC1, STMN4, SUCNR1, SULT2A1, SYK, TBC1D2, TBCD, TLE1, TLE4, TLL2, TMEM259, TNFRSF21, TNFSF18, TREM2, TREML2, TYK2, UAP1, UBE2D1, UNC5CL, USP33, USP6NL, VAV3, WAC, WARS2, WDR47, WHRN, ZIC4, ZNF331, ZNF426, ZNF488, ZNF559, ZRANB2, ZWINT

Column: 12864_2013_7037_MOESM2_ESM.xlsx-GWAS-GWE-GWL_analysis-GWE-GWAS
Genes (778): ABCA1, ABCB9, ABCG5, ABI3, ABLIM1, ABTB3, ACAD10, ACP1, ACP2, ACTB, ADAM22, ADAM28, ADAMTS1, ADAMTS2, ADAMTS20, ADAMTS5, ADAMTSL3, ADGRL3, ADH1B, ADIPOQ, ADK, ADRA1A, ADSS2, AFG1L, AHR, AJAP1, AKAP6, AKR1B1, ALKAL2, ALX4, AMPH, ANAPC1, ANGPT1, ANKHD1, ANKRD50, ANXA6, AP1S1, AP2A2, AP5Z1, APOA5, APOBEC2, APOE, APOH, ARFGEF1, ARG1, ARHGAP1, ARHGAP45, ARHGDIB, ARMC3, ASB3, ASB7, ASIC2, ATF3, ATG5, ATP10A, ATP5PD, ATP8B1, ATP8B3, ATP9B, AVEN, AXIN2, BANK1, BAZ1A, BCKDK, BCL2L14, BCL9L, BFSP1, BIN1, BLK, BLMH, BLTP1, BMP2, BMP5, BOD1, BPHL, BPNT2, BST1, BUD13, C1QTNF4, C1RL, C1S, CACNA1C, CACNA2D3, CADPS, CADPS2, CAMKK2, CAMTA2, CARMIL1, CARTPT, CASS4, CAV1, CAV2, CBLN1, CBLN2, CBLN4, CBX3, CCDC112, CCDC158, CCDC25, CCDC3, CCDC83, CCNB2, CCND1, CCNE2, CD33, CD38, CD8B, CDC50B, CDC73, CDCA7L, CDCP1, CDH17, CDH7, CDHR3, CDK1, CDK6, CDO1, CEBPZ, CEL, CELF4, CEMIP, CEP164, CHD1, CHL1, CHRM3, CISD1, CKAP5, CLEC2L, CLN8, CLPB, CLVS1, CMIP, CMTM7, CNGB1, CNMD, CNN2, CNPY4, CNTFR, CNTN5, CNTNAP5, COL24A1, COL25A1, COLEC12, COMMD1, COPS2, COPZ1, CORIN, CPA6, CPM, CPQ, CPSF2, CR2, CREB5, CREG2, CRH, CRMP1, CRX, CRY2, CRYBB3, CSF3R, CSMD2, CSMD3, CST11, CST8, CSTF1, CTIF, CUL1, CUX1, CYP26B1, CYYR1, DAOA, DBH, DCD, DDB2, DDHD1, DDR2, DDX41, DECR2, DES, DHDH, DIAPH1, DIP2C, DIS3L2, DLG2, DLGAP2, DLL3, DNAAF11, DNAH3, DNAJB6, DND1, DOCK8, DPP6, DSC3, DSG2, DTNA, DTNB, DUSP6, E2F3, ECH1, EDNRA, EGFR, EIF4E3, ELF5, ELL, ELMO1, ELOVL4, EML4, EMX2, ENC1, ENDOD1, ENGASE, ENO3, EP300, EPAS1, EPHA1, EPHA4, ERBIN, ERO1A, ESCO2, ESRRG, ETF1, ETFB, ETV6, EXOC2, EYA1, FAM114A1, FAM117B, FAM135B, FAM193B, FBXL14, FBXW7, FCF1, FERD3L, FERMT2, FGD4, FGF1, FGF18, FGF7, FGF9, FHL2, FIG4, FKBP8, FKBPL, FLT1, FOCAD, FOXC1, FOXN3, FSHR, FST, FTO, FURIN, FUS, FUT8, GABRB2, GABRB3, GADD45G, GAL3ST4, GALK2, GALNT15, GALNT17, GALP, GAS7, GATB, GBP1, GBP5, GBP6, GGT5, GJD4, GLIS3, GLP2R, GNG4, GNPNAT1, GOLGA5, GOLIM4, GP6, GPAM, GPR176, GRIA1, GRIA4, GRIK2, GRIN2A, GRM1, GRM8, GTF3A, GUCY1B1, GUCY2C, H3C12, H4C13, HACL1, HARS1, HAUS4, HDAC9, HDDC2, HEPACAM, HGF, HIP1, HLA-A, HLA-DQA1, HLA-DQB1, HLA-DRA, HLA-DRB4, HLX, HOXD1, HPD, HS3ST1, HTR1B, HTR2A, HUNK, HYDIN, ICA1, ID4, IFNA8, IGL, IK, IL15, IL17RD, IL34, INHBE, INPP4B, IPMK, IQGAP2, IRAK1BP1, IRF2BP2, IRX3, ISYNA1, ITGB3, ITSN2, KANSL1, KBTBD8, KCNB2, KCNIP1, KCNK10, KCNMB2, KCNT2, KCTD12, KCTD16, KCTD2, KIAA1217, KIF13B, KIF1C, KIF24, KLHL25, KLK12, KLRC3, KMT2C, KRT3, KRT4, L3MBTL1, L3MBTL2, LACTB, LACTB2, LARGE1, LARP4B, LHX3, LIG4, LILRB4, LINGO2, LIPC, LMTK2, LMX1A, LPAR1, LPAR5, LRATD1, LRATD2, LRFN2, LRGUK, LRP1B, LRP4, LRRC25, LRRC32, LRRC52, LRRC8B, LRRC8C, LRRK2, LSM5, LTBP2, LTC4S, LY6G5C, MADD, MAF, MAGI2, MAGOHB, MAP3K2, MAP4K5, MAPK1, MAPK10, MAPKAPK2, MAPRE2, MAPT, MARCHF1, MARCHF4, MATN1, MC2R, MCEE, MED12L, MED13L, MED30, MEF2C, MEGF10, METAP1D, MEX3B, MGAT5, MGMT, MIER1, MINAR1, MINK1, MITF, MLPH, MME, MN1, MNS1, MORN1, MPND, MROH1, MRPL16, MRPL42, MRPL58, MRPL9, MS4A3, MS4A6E, MTAP, MTCH2, MTCL1, MTIF3, MTSS2, MVB12B, MYEOV, MYO16, MYT1L, NAA40, NAMPT, NAV1, NAV2, NAV3, NCOA1, NCS1, NDN, NDUFA12, NDUFA9, NDUFS3, NDUFS4, NECAB1, NEDD1, NEDD9, NEGR1, NEK3, NFASC, NFE2, NFE2L3, NGEF, NGFR, NLRP4, NLRP7, NME8, NOB1, NOTCH4, NPEPPS, NPTX2, NPVF, NR1H3, NR2E1, NRG2, NRN1, NRP1, NRXN3, NSF, NTM, NUDT1, NUF2, NUP160, NWD2, NYAP2, OAS2, OAS3, OAT, OPN5, OR2L13, OR2W3, OSM, OSTF1, OTULIN, P2RY12, P2RY14, PABPC1, PAIP2B, PAK4, PAPSS1, PATL1, PAX3, PAX7, PCDH15, PCDHA2, PCDHA3, PCDHA6, PCSK5, PDE1C, PDE4B, PDS5A, PDZD2, PFDN1, PFKFB3, PFKP, PGBD4, PGF, PHACTR2, PHB1, PHF21B, PICALM, PIEZO2, PIK3C2G, PIP4P2, PIP5K1C, PITPNA, PITRM1, PKD1L2, PKIA, PLA2G4A, PLAGL1, PLCB4, PLCL2, PLEKHA1, PMP2, POC1B, POLR2E, POLR2L, POU5F1B, PPFIA1, PPIB, PPP1R14C, PPP1R16B, PPP1R1C, PPP4R2, PRKAG2, PRKCB, PRKD3, PRKN, PRLR, PROX1, PRR13, PRRT1, PRUNE2, PSMA3, PSMC3, PSMC6, PSORS1C2, PTK2B, PTPMT1, PTPN13, PTPRA, PTPRM, PTPRN2, RAB11FIP3, RAB3IL1, RABEP1, RADIL, RAI14, RAN, RAPGEF5, RARG, RASA3, RASEF, RASGEF1C, RASGRP3, RASSF5, RBFOX1, RBFOX3, RBM19, RBMS1, RBX1, RCHY1, REEP6, REPS1, RET, RFC5, RGMA, RGS16, RGS4, RGS6, RGS9, RHOD, RHOF, RHOH, RHOU, RIC8B, RIMS1, RNF111, RNF114, RORB, RPH3A, RPN1, RPS6KL1, RRBP1, RRS1, RSBN1L, RUNDC3A, RXFP1, RXRG, RYR1, RYR3, SALL1, SAP18, SC5D, SCARB1, SCCPDH, SCG5, SCN2A, SCN2B, SCRN3, SDC3, SDF2L1, SDHB, SDK1, SDK2, SECISBP2L, SEPTIN3, SERAC1, SERPINI1, SFMBT2, SFTPD, SGF29, SGK1, SGMS2, SH3BGR, SH3BGRL2, SHOC2, SIGLEC15, SIPA1L1, SIPA1L2, SLC10A7, SLC14A1, SLC22A3, SLC24A3, SLC25A29, SLC2A11, SLC2A13, SLC31A2, SLC35B4, SLC35F2, SLC38A4, SLC43A2, SLC52A1, SLC7A10, SLC9A3, SLC9A9, SLIT2, SMARCA2, SMOC2, SMPDL3B, SMYD3, SNAI1, SNX1, SNX24, SNX3, SNX31, SNX8, SOCS1, SORCS3, SOX5, SOX6, SOX7, SPAG17, SPATA2, SPATA7, SPI1, SPPL2A, SRA1, SRRM4, ST6GAL1, ST8SIA3, STAC3, STAG3, STAT4, STBD1, STX1B, STYK1, SUCLA2, SUCNR1, SULT2A1, SUPT4H1, SVOP, SYK, SYNPR, SYPL1, SYT1, SYT2, TAFA2, TAFA5, TAS2R1, TAS2R41, TBC1D2, TBC1D7, TBP, TBX3, TC2N, TEAD1, TEK, TENM2, TENT5B, TESPA1, TGDS, TIAM2, TLE3, TLE4, TLL2, TLN2, TLR5, TMED3, TMEM120B, TMEM132D, TMEM37, TMEM71, TMPRSS11B, TMTC3, TNFRSF21, TNXB, TOM1L1, TP53INP1, TPCN2, TRA, TREML2, TREML4, TRIM29, TRIM5, TRIOBP, TRIP12, TRPM6, TRPM7, TRPS1, TSHZ2, TSNARE1, TSPYL5, TTI1, TUBB2A, TVP23C, TYK2, UBE2D1, UBE2L3, UBE2QL1, UNC13C, USP10, USP44, USP8, VAC14, VPS13C, VPS36, VSTM2L, WARS2, WBP2NL, WDR5, WDR55, WHRN, WNT4, WT1, XYLT1, ZC3HAV1L, ZCCHC2, ZFAND1, ZFP14, ZMAT2, ZMAT4, ZNF217, ZNF280D, ZNF438, ZNF488, ZNF559, ZNF560, ZNF596, ZNF638, ZNF652, ZNF668, ZNF684, ZNF710, ZNF804B, ZNF835, ZNHIT6, ZNRF3, ZWINT, ZYX

Column: 12864_2013_7037_MOESM2_ESM.xlsx-GWAS-GWE-GWL_analysis-GWE-GWL
Genes (1375): A1CF, ABCA1, ABCA4, ABCB5, ABCC10, ABHD10, ABTB1, ACAD9, ACADM, ACBD5, ACP3, ACP4, ACTA2, ACTB, ACTG1, ADAM28, ADAM7, ADAMTS10, ADAMTS4, ADAP1, ADAR, ADAT3, ADCY1, ADGRE1, ADGRF1, ADGRL1, ADGRL4, ADK, ADPRH, ADRA1A, AEBP1, AFMID, AGTPBP1, AHCYL1, AHR, AK5, AKAP8, AKIRIN2, AKT2, ALAD, ALDH16A1, ALDH18A1, ALDH1L1, ALDOB, ALG14, ALG2, ALKBH7, ALOX5, ALYREF, AMH, AMIGO1, AMOTL2, AMPD1, AMPD2, AMPH, ANKRD24, ANKRD6, ANLN, ANP32B, ANXA11, ANXA7, ANXA9, AP1M1, AP1M2, AP2A1, AP2S1, AP3D1, AP3M1, AP5Z1, APBA3, APLP1, APOBEC2, APOBEC4, APOC1, APOC2, APOC4, APOE, AQP1, AQP10, ARHGAP22, ARHGAP31, ARHGAP33, ARHGDIA, ARHGEF1, ARHGEF2, ARL5B, ARMC3, ASAH1, ASB17, ASH1L, ASPSCR1, ASTN1, ATAD1, ATCAY, ATF6, ATG3, ATOH7, ATP1A1, ATP1A2, ATP1A3, ATP1A4, ATP2C1, ATP5F1D, ATP5PB, ATP5PD, ATP6V1A, ATP6V1B2, ATP6V1G1, ATP8B3, ATR, ATXN7L2, AZU1, B3GAT2, B9D2, BAAT, BACH2, BAHCC1, BAX, BAZ1B, BCAM, BCAS2, BCAT2, BCKDHA, BCL10, BCL3, BEST2, BFSP2, BICRA, BIRC5, BLVRA, BLVRB, BMP1, BMP5, BMPER, BMPR1A, BNIP3L, BNIPL, BOC, BRDT, BSG, BST2, BTBD2, BTLA, BYSL, C1QTNF1, CA11, CA14, CABP5, CADM3, CADM4, CALM3, CALR, CALR3, CAMK2B, CAMK2G, CANT1, CAPNS1, CARD11, CARD14, CASP14, CASQ1, CASQ2, CASR, CBLC, CBX2, CBX3, CBX4, CCAR2, CCDC14, CCDC7, CCL26, CCM2, CCND3, CCSER2, CCT3, CCT6A, CD101, CD109, CD1D, CD1E, CD200, CD300A, CD300C, CD300LF, CD320, CD33, CD37, CD79A, CD80, CD84, CD96, CDC123, CDC14A, CDC34, CDC37, CDC42EP4, CDC7, CDHR1, CDK1, CDK20, CDK3, CDKN2D, CEACAM19, CEACAM3, CEACAM4, CEACAM5, CEACAM6, CEACAM7, CELF3, CEP162, CEP350, CEP55, CEP97, CERS4, CFD, CGA, CGN, CHCHD2, CHERP, CHMP6, CHRNB2, CHST12, CHST13, CHST3, CIB3, CILK1, CIMAP1D, CIRBP, CISD1, CKM, CKS1B, CLASRP, CLC, CLDN18, CLDN4, CLEC11A, CLEC4G, CLEC4M, CLIP2, CLPP, CLPTM1, CNBP, CNFN, CNN2, CNN3, CNOT7, CNR1, COG1, COL11A1, COL21A1, COL27A1, COL5A3, COMTD1, COP1, COPG1, CORO2A, COX17, COX6B1, COX7A1, COX7A2, COXFA4, CPA3, CPAMD8, CPNE4, CPT1C, CRB3, CRCP, CREB3L4, CREB5, CREG1, CRISP1, CRISP2, CRISP3, CRLF1, CRP, CRTC2, CRX, CSDE1, CSF1, CSTF2T, CTNNA3, CTSS, CTXN1, CUBN, CUL2, CUL9, CXCL12, CYGB, CYP2A13, CYP2A6, CYP2C18, CYP2C8, CYP2F1, CYP2W1, CYP4F11, CYP4F12, CYP4F3, DAGLB, DAND5, DAPK3, DARS2, DAZAP1, DBP, DBT, DCAF6, DCXR, DDIT4, DDR2, DDX20, DDX21, DDX43, DDX49, DDX50, DDX56, DEDD2, DHDH, DHPS, DHTKD1, DIPK1A, DLK2, DLL3, DMPK, DMTN, DMWD, DNAJB4, DNAJC1, DNAJC12, DNAJC25, DNASE2, DNM2, DNTTIP2, DPM3, DPP9, DR1, DRAM2, DRD3, DTX2, DTX3L, DUSP12, DYDC1, DYDC2, DYRK1B, DZIP3, ECD, ECH1, ECM2, ECPAS, ECSIT, EDEM3, EEF2, EEFSEC, EFNA1, EFNA2, EFNA4, EGFR, EGLN2, EID2, EIF2AK1, EIF3G, EIF3K, EIF4A3, EIF4H, ELANE, ELL, ELMO1, ELN, ELOVL4, ELP1, ELP3, EML2, EMP3, ENGASE, ENPP4, ENPP5, ENSA, ENTREP3, EPC1, EPDR1, EPOR, ERCC1, ERF, ESCO2, ETFB, EVI5, EVPL, EVX1, EXOC6, EXOSC5, EXTL2, F3, FAM162A, FAM20B, FARSA, FASLG, FASN, FASTKD4, FBN3, FBP1, FBP2, FBXO17, FBXO27, FBXO40, FCER1A, FCER2, FCGR2B, FDPS, FDXR, FERD3L, FFAR1, FFAR3, FGD3, FGF21, FGF22, FGL1, FIGNL1, FKBP6, FKBP8, FKRP, FLAD1, FLT3LG, FMO4, FOSB, FOXA3, FPGT, FPR3, FSD1, FSTL3, FTL, FUBP1, FUT2, FUT3, FUT6, FXYD1, FXYD7, FZD3, FZD8, GABBR2, GAD2, GADD45G, GALK1, GALNT12, GALNT17, GAMT, GAP43, GAPDHS, GAS1, GATA2, GATAD2B, GBP2, GBP4, GBP5, GCDH, GCM1, GCSAM, GDF10, GET3, GET4, GFI1, GFRA2, GGCT, GGN, GHITM, GIPC3, GKAP1, GLCCI1, GLUD1, GNA12, GNAI1, GNAI3, GNAT2, GNRH1, GOLGB1, GOLPH3L, GP9, GPA33, GPER1, GPI, GPNMB, GPR158, GPR4, GPR61, GPRIN2, GPS1, GRB10, GRID1, GRIK5, GRIN2C, GRIN2D, GRIN3A, GRIN3B, GSAP, GSK3B, GSTA1, GSTA3, GSTM2, GSTM3, GTF2B, GTF2F1, GYG1, H1-10, HABP4, HACD1, HACD2, HAPLN2, HAS1, HAX1, HCN2, HCRTR2, HCST, HDAC9, HDGF, HDHD3, HECTD2, HECW1, HEG1, HELLS, HGD, HGF, HGS, HHEX, HIF3A, HIP1, HK1, HLTF, HMGCLL1, HMGCS2, HNRNPK, HNRNPL, HOMER3, HOOK2, HOXA11, HOXA13, HOXA3, HOXA5, HOXA6, HOXA9, HSD17B14, HSD17B7, HSD3B1, HSDL2, HSH2D, HSP90AB1, HSPA14, HSPA6, HSPB1, HTR1B, HTR7, IARS1, ICA1, ICAM4, ICAM5, IER2, IFI16, IFI44, IFIT1, IFIT2, IFIT5, IFNL2, IFT57, IKZF1, IL20RB, IL6, IL6R, ILF2, IMPG1, INHBA, INMT, INVS, IPMK, IQCB1, IRAK1BP1, IRF2BP1, ISCA1, ISG20L2, ISYNA1, ITGA10, ITGB5, ITGB8, ITIH5, IVNS1ABP, JAZF1, JMJD1C, JPT1, JTB, KANK2, KASH5, KAT6B, KCNA7, KCNC3, KCNJ10, KCNJ9, KCNK6, KCNN3, KCNQ5, KCTD15, KHDRBS2, KHSRP, KIAA1217, KIF5B, KIFAP3, KIFBP, KIR2DL2, KIR2DL5A, KLC4, KLF15, KLF16, KLF2, KLF4, KLHDC9, KLHL7, KLK11, KLK12, KLK13, KLK14, KLK15, KLK2, KLK3, KLK4, KLK7, KMT2D, KPNA1, KPTN, KRI1, LAMC2, LAMTOR2, LAMTOR5, LANCL2, LCE2B, LFNG, LGALS3BP, LGALS4, LGI1, LGI4, LGSN, LHB, LHX4, LIMK1, LIN37, LIN7B, LIPA, LIPE, LIPF, LLGL2, LMNA, LMX1A, LOXL2, LPAR1, LPAR3, LPL, LRFN1, LRFN3, LRG1, LRP3, LRRC1, LRRC18, LRRC25, LRRC39, LRRC58, LRRC7, LSM4, LSM5, LSM7, LSR, LYL1, MACROH2A2, MAD1L1, MAD2L1BP, MAGI2, MAN1A2, MAN2B1, MAP1S, MAP2K2, MAP3K7, MAPK8, MARK4, MAST1, MAST3, MASTL, MATK, MAU2, MBD3, MBD4, MCM3, MCOLN1, MDH2, MEA1, MED16, MED25, MEOX2, METTL27, MEX3D, MGAT5B, MGLL, MGST3, MICALL2, MICU1, MIF4GD, MINDY1, MINDY3, MIOS, MKNK2, MLLT1, MME, MMRN2, MPC2, MR1, MRI1, MRM2, MRPL12, MRPL14, MRPL2, MRPL24, MRPL3, MRPL32, MRPL34, MRPL38, MRPL4, MRPL54, MRPL58, MRPL9, MRPS12, MRPS17, MRPS18A, MRPS7, MTMR7, MTO1, MTPAP, MTUS1, MUC1, MUC13, MUC16, MUSK, MYADM, MYBPC2, MYH14, MYL7, MYO1F, MYO3A, MYO9B, MYOC, MYOF, MYOZ1, MYPN, NACC1, NANS, NAPA, NAPSA, NARF, NAT9, NCAN, NCLN, NCOA4, NDUFA13, NDUFA7, NDUFB4, NDUFB7, NDUFS7, NECTIN2, NEFL, NEFM, NEGR1, NEK11, NES, NEUROD6, NEXN, NFE2L3, NFIC, NFIX, NFKBIZ, NGF, NHLH1, NHLH2, NINJ1, NIPSNAP2, NIT2, NKX3-1, NME7, NME8, NME9, NMRK2, NOL8, NOS1AP, NOSIP, NOVA2, NPB, NPC1L1, NPHS1, NPL, NPR1, NPTX1, NPVF, NPY4R, NR1H2, NR1I2, NR2F6, NRBF2, NRP1, NSUN5, NSUN6, NTF4, NUDCD3, NUDT1, NUDT18, NUDT5, NUF2, NUMBL, NUP42, NUP85, NXNL1, NXPH1, OAZ1, OAZ3, ODAD2, OGDHL, OGFRL1, OGN, OLAH, OLFM2, OLFM3, OMD, OPN4, OPN5, OPTN, ORC3, ORM1, OSBPL3, P2RY11, P2RY12, P2RY14, P4HB, PAF1, PAFAH1B3, PAK4, PALD1, PALM, PALMD, PANK1, PAPPA2, PAQR8, PARP9, PBX1, PBX4, PBXIP1, PCBD1, PCCB, PCDH15, PCLO, PCSK4, PCYT2, PDCD5, PDE1C, PDE4A, PDE4C, PDE6C, PDE6G, PDLIM1, PDSS1, PEA15, PEX11B, PEX19, PEX6, PFDN2, PFN2, PGAM1, PGLYRP3, PGM3, PGPEP1, PHF3, PHLDB2, PHTF1, PHYHIP, PHYHIPL, PIAS4, PIGC, PIK3AP1, PIK3R2, PIK3R4, PIN1, PIP5K1C, PIWIL2, PKHD1, PKLR, PLA2G12B, PLA2G4A, PLA2G7, PLAC9, PLAUR, PLD3, PLEKHA8, PLEKHF1, PLEKHO1, PLIN3, PLPP2, PLS1, PLSCR1, PLSCR2, PLSCR4, PLVAP, PLXDC2, PLXNA1, PNKP, PNMA2, PNOC, PODXL2, POGZ, POLD1, POLD2, POLE3, POLQ, POLR2E, POLR2I, POLR3C, POLR3D, POP4, POR, POU2F2, PPA1, PPFIA3, PPIA, PPIF, PPM1J, PPP1R13L, PPP1R3C, PPP2R1A, PPP3CB, PPP3R2, PPP5C, PRAM1, PRF1, PRKACA, PRKACB, PRKAR1B, PRKCG, PRKCSH, PRKG1, PRMT6, PRPF4, PRPS1L1, PRRC2C, PRTN3, PRX, PSAP, PSENEN, PSG1, PSG11, PSG2, PSG3, PSG9, PSMA2, PSMA5, PSMB4, PSMC4, PSMD4, PSMD8, PSPH, PTBP3, PTER, PTGER3, PTGFR, PTGR1, PTK2B, PTK7, PTP4A1, PTPN22, PTPN3, PYCR1, PYHIN1, QPCTL, QRICH2, QTRT1, RAB11B, RAB13, RAB3A, RAB3D, RAB40B, RAB6B, RAB8A, RABAC1, RABGEF1, RABGGTB, RABL3, RAC3, RAD23A, RAD23B, RADIL, RAMP3, RAP2B, RAPGEF5, RARS2, RASA2, RASEF, RASGRP4, RASIP1, RBM8A, RBP3, RBP4, RCAN2, RCC1L, RCN3, REEP6, REG4, RET, RETN, RETNLB, RFC2, RFX1, RFXANK, RGL3, RGR, RGS16, RGS4, RGS9BP, RHAG, RHO, RHOBTB2, RHOC, RHPN2, RIMS1, RIT1, RLN3, RMI1, RNF126, RNF13, RNGTT, RNPC3, ROR2, RORC, RP9, RPA3, RPL13A, RPL24, RPL38, RPL7L1, RPN1, RPP30, RPS11, RPS16, RPS27, RPTOR, RRAS, RRP12, RRP36, RSPH6A, RTCA, RTN2, RUVBL1, RXRG, RYR1, S100A10, S100A11, S100A12, S100A13, S100A16, S100A3, S100A4, S100A5, S100A6, S100A7, S100A7A, S100A8, S1PR1, S1PR2, S1PR5, SAFB, SAFB2, SAMD1, SAMD4B, SAR1A, SCN1B, SCRN1, SCYL3, SDHC, SDK1, SDK2, SEC61B, SEC61G, SELP, SEMA3A, SEMA3D, SEMA4A, SEMA6B, SEMA6C, SENP6, SEPHS1, SEPTIN7, SERPINC1, SERTAD3, SETDB1, SF3A2, SF3B4, SFMBT2, SFTPD, SH2D4A, SH3BGRL2, SH3GL1, SH3GLB1, SHC3, SHD, SHKBP1, SIDT1, SIGLEC6, SIN3B, SIRT2, SKAP2, SLAMF6, SLAMF7, SLAMF8, SLAMF9, SLC12A8, SLC15A2, SLC16A3, SLC16A9, SLC17A7, SLC1A5, SLC1A6, SLC25A23, SLC25A27, SLC27A1, SLC29A3, SLC31A2, SLC35D2, SLC35G2, SLC39A1, SLC39A11, SLC39A14, SLC39A3, SLC44A2, SLC5A5, SLC6A16, SLC7A10, SLC7A2, SLC7A9, SLC8A2, SLC9A9, SLIT3, SMAP1, SMCP, SMG7, SNAP91, SNCG, SNRNP70, SNRPA, SNRPD2, SNX14, SNX27, SNX4, SNX8, SOSTDC1, SOX9, SP4, SPC24, SPHK1, SPHK2, SPIB, SPIN1, SPINT2, SPOCK2, SPPL2B, SPRR1A, SPRR4, SPTA1, SPTLC1, SRP68, SRPRB, SRSF11, SRSF2, SSC4D, SSX2IP, ST6GALNAC2, ST6GALNAC5, STAG1, STAM, STAMBPL1, STAP2, STK11, STX17, STX1A, STX6, STXBP2, STXBP3, STXBP5L, SUCNR1, SULT2A1, SULT2B1, SUN3, SUPT3H, SUPV3L1, SUV39H2, SV2A, SVIL, SYK, SYMPK, SYT11, SYT3, SYT6, TADA1, TAF13, TAGLN2, TAGLN3, TAL2, TAX1BP1, TBC1D17, TBC1D2, TBC1D23, TBCB, TBCC, TBX19, TBX20, TBXA2R, TCF3, TDRD7, TENT5A, TF, TFAM, TFAP2B, TFAP2D, TGFBR1, TGFBR3, THBS3, THNSL1, THOP1, TIMM44, TIMP2, TINAG, TIPRL, TJAP1, TJP3, TLE4, TLE6, TLL2, TM4SF4, TM6SF2, TM9SF3, TMCO1, TMEM147, TMEM14A, TMEM205, TMEM59L, TMOD1, TNC, TNFRSF10A, TNFRSF10B, TNFRSF10C, TNFRSF10D, TNFRSF21, TNFSF14, TNFSF8, TNFSF9, TNN, TNNI3K, TOMM70, TOR1AIP2, TOR3A, TPBG, TPM4, TRA2A, TREM1, TREML1, TREML2, TRERF1, TRH, TRIM14, TRIM47, TRMT1, TRMT10C, TSEN15, TSKS, TSPAN2, TSSK6, TSTD2, TTF2, TTK, TTLL7, TUBB4A, TULP2, TUSC3, TXN, TXNIP, TYK2, U2AF1L4, U2SURP, UBA5, UBA52, UBE2D1, UBE2J1, UBE2O, UBL5, UBQLN1, UBXN6, UCK2, UFC1, UHMK1, UHRF1, UNC13D, UNC5B, UPF1, UPK1B, UPP1, UQCRFS1, USE1, USF1, USH1G, USP21, USP42, UTS2R, VASP, VAV1, VCAM1, VDAC2, VEGFA, VIM, VPS41, WARS2, WDR18, WDR5B, WHRN, WNK2, WNT2B, WWTR1, XAB2, XPO5, XRCC1, XRN1, YIF1B, YIPF2, YIPF3, YJU2, YJU2B, YKT6, YY1AP1, ZBTB32, ZBTB7A, ZBTB7B, ZDHHC16, ZDHHC2, ZDHHC23, ZDHHC4, ZFAND4, ZFP36, ZFP37, ZMIZ1, ZNF169, ZNF208, ZNF230, ZNF25, ZNF254, ZNF266, ZNF317, ZNF32, ZNF326, ZNF33B, ZNF365, ZNF37A, ZNF382, ZNF432, ZNF439, ZNF440, ZNF488, ZNF559, ZNF567, ZNF607, ZNF625, ZNF653, ZNF675, ZNF687, ZNF77, ZNF83, ZNF85, ZNF875, ZNF91, ZNF93, ZNRF2, ZPBP, ZWINT, ZXDC

Column: 12864_2013_7037_MOESM2_ESM.xlsx-GWAS-GWE-GWL_analysis-GWL-GWE-GWAS; 12864_2013_7037_MOESM2_ESM.xlsx-GWAS-GWE-GWL_analysis-Filtered; 12864_2013_7037_MOESM2_ESM.xlsx-GWAS-GWE-GWL_analysis-Unnamed_12
Genes (107): ABCA1, ACTB, ADAM28, ADK, ADRA1A, AHR, AMPH, AP5Z1, APOBEC2, APOE, ARMC3, ATP5PD, ATP8B3, BMP5, CBX3, CD33, CDK1, CISD1, CNN2, CREB5, CRX, DDR2, DHDH, DLL3, ECH1, EGFR, ELL, ELMO1, ELOVL4, ENGASE, ESCO2, ETFB, FERD3L, FKBP8, GADD45G, GALNT17, GBP5, HDAC9, HGF, HIP1, HTR1B, ICA1, IPMK, IRAK1BP1, ISYNA1, KIAA1217, KLK12, LMX1A, LPAR1, LRRC25, LSM5, MAGI2, MME, MRPL58, MRPL9, NEGR1, NFE2L3, NME8, NPVF, NRP1, NUDT1, NUF2, OPN5, P2RY12, P2RY14, PAK4, PCDH15, PDE1C, PIP5K1C, PLA2G4A, POLR2E, PTK2B, RADIL, RAPGEF5, RASEF, REEP6, RET, RGS16, RGS4, RIMS1, RPN1, RXRG, RYR1, SDK1, SDK2, SFMBT2, SFTPD, SH3BGRL2, SLC31A2, SLC7A10, SLC9A9, SNX8, SUCNR1, SULT2A1, SYK, TBC1D2, TLE4, TLL2, TNFRSF21, TREML2, TYK2, UBE2D1, WARS2, WHRN, ZNF488, ZNF559, ZWINT
